Paper: PMC6987093
Source: Rummagene, which extracts columns of genes from supplementary tables. Genes are given as human symbols even where the study used another organism, and not in the table's order.

Column: 41419_2020_2265_MOESM6_ESM.doc-0-Genes
Caption: genes are colored in red and blue, respectively (Genes were shown in Supplementary Table **S1**)  Supplementary Table S1
Genes (386): INF2, HLA-B, UNC5B, MAGEA3, TRIM69, SLC25A14, SLC16A9, ZNF367, LGALS1, RAX, CYP24A1, TSPAN13, AHDC1, DCHS2, MIMS2, GSPT1, IFNGR2, CCDC160, IDH1, RLN2, C3AR1, EMB, COL7A1, CBS, KIAA1549, COL12A1, PRKD2, VPREB3, ITGA1, TAP1, C2CD2, OAS3, EXOC3L1, PCSK9, TUBA1B, SOX17, KDM8, PRDM10, ESYT1, CDCA7, ZC3H12A, HP1BP3, ASIC2, DNAJC12, TNFAIP6, CD83, PDE8A, PLA2G4C, TLR7, AR, MYO1D, WNT10A, JAK3, PYGL, RWDD4, TGFBR1, KIAA1958, CACHD1, HIVEP1, NES, SLC25A13, ZCCHC24, SIX3, TNFRSF21, CLCN2, MAP3K5, ZIC3, CERCAM, MYCBP2, PCDHB14, ZNF189, ZNF502, CEP43, SMAD9, CLEC11A, AKAP12, DNAJC15, PITPNB, MYPN, DIAPH3, MAPDA, TAB3, HMX2, PLCB4, MGAT3, CUX2, SGK3, SMU1, CD248, BTBD17, LIN7A, HDAC9, S100A11, ADGRA2, NFKBIE, USP40, CLIC2, ASS1, YPEL5, CHI3L1, VIM, ZNF185, GBP6, HAPLN1, GNG4, BTN3A3, HCLS1, PRKCB, FBN2, EPDR1, TRAK1, MYEOV, TRMT2B, PTN, NYNRIN, ARHGEF16, ADCY9, CYP4F22, BHLHE40, CCSAP, MAGEA6, KIF1A, MARCKS, CFL1, SERP2, CFH, DRAM1, GPT2, SORBS3, SLC17A7, SLC29A2, HUNK, MYO5A, RIN3, MAP3K6, GATA4, MPDU1, ZNF845, DVL3, NCBP2, TKT, RGL1, CNTFR, GATA2, CDH3, DHCR24, NPY1R, KCNA2, RNF38, SLC38A1, EXOC6, NFE2L3, H3C2, ATOSB, SOX2, SRSF5, ABCB10, PDPN, CLVS2, C14orf93, CCL2, ATP11A, BAZ1A, TMSB4X, JAG1, ZSCAN9, HLA-A, TNFRSF9, FOXO1, ETS2, ADGRE1, BICC1, LPXN, SETBP1, TOLLIP, APP, DNAJA1, RALGPS2, LIG4, C6orf58, AMBN, RAI14, COTL1, SLC25A30, TDRD7, ANXA1, RELB, BRINP1, GFRA2, RIGI, PAGE5, DMXL1, ZNF23, VARS2, LAMB3, SELENOM, RPS2, BIRC3, NEXMIF, TRAF3, ARNT2, CHMP5, LGR4, B4GALT1, DLX3, KCNB2, TEX26, NIBAN2, GJC1, DSP, SULT1A3, ARHGEF17, LCP1, RAB32, TUFT1, MYADM, PHGDH, PRIMPOL, NFKBIA, JUN, PARP14, FRMD4A, PALB2, F8A3, WWC3, ACO1, NEDD9, MYH14, EIF4G1, IFNAR1, TEX15, PPP1R14C, SCD, MAPK8IP1, CA8, STARD13, LRRC37A3, GAPDH, CDK11B, LTO1, MAP3K8, FRK, DCX, ALK, HLA-DRA, NFKB1, MT1G, HSPB8, TNFAIP3, CSF1, PKM, PIM3, MYO16, FHOD1, IL12RB2, NHS, TCEA3, LRCH1, PRRX1, MAGEC1, ZFAND2B, COL22A1, SCG2, TMEM117, MYLK, PARP1, CACNA1H, IRS2, KIAA1671, STC1, C6orf132, ENPP4, FDFT1, WIPF3, LTBP4, UST, TIFA, QPRT, BHLHE22, TNFRSF4, IKBKB, SCNN1G, NOL6, CRABP2, SPATA13, KCNE4, ENPEP, HS6ST2, SORL1, OLFM1, RHOB, TXNIP, CES1, HSD17B14, HSPA12A, CPNE8, FLYWCH2, HMGA2, MMP2, HIPK2, PLCB1, TMEM215, CRYGN, TMT1A, CFAP144, MAB21L3, KIAA0040, MAGEA12, BNC1, GRIK3, FBXO44, CAPN6, ADRA1D, SDC4, H3C13, ABCA5, PERP, ALDH1L2, CBFA2T2, EFNA1, PHLDB2, TBX3, COX20, FUT9, LIMCH1, SELENBP1, PARD3, DDIT4, LRRC4C, GPD2, WHRN, TMEM178B, ZIC5, FAM131A, SRRM1, SIX4, VCAM1, CAV1, ZNF221, MIGA1, IL7R, HPDL, CXCL1, MSRB3, FBLN1, SRCAP, TAPBP, CSAG2, PRRC2C, CNTNAP2, FAM181B, ABRAXAS1, RYR2, KRT18, OR2I1, INA, RIPOR3, TCEAL5, KCNQ2, ARC, FCGBP, SYT1, CEMIP2, MT1E, CYYR1, CNTN6, CNTN4, CDA, SPINK2, MSH6, WNK2, MAGED4, CXCL5, LRRC20, EGFR, ZNF462, DPPA4, ADAMTS1, PSMD2, CPE, IER3, CXCL6, NFKB2, VCP, COQ10A, MAPK11

Column: 41419_2020_2265_MOESM7_ESM.doc-0-Genes
Caption: a Venn diagram to display commonly affected genes (Genes were shown in Supplementary Table **S2**)  Supplementary Table S2
Genes (6): FOXO1, TNFAIP3, AR, TRAF3, JUN, PRKCB
